Paper: PMC10824188
Gene lists read by software from the paper's tables and supplementary files (Rummagene). Names were converted to human gene symbols, whatever the organism studied; row order is not kept.

Column: WJCC-12-232.nxml-Table_1-Classification
Genes (5): C3, C5, C2, C4A, C6
